Paper: PMC6691169
Source: Rummagene, which extracts columns of genes from supplementary tables. Genes are given as human symbols even where the study used another organism, and not in the table's order.

Column: Data_Sheet_1.docx-1-Gene
Caption: were firstly identified based on the available biochemical databases and human metabolome database (HMDB) (**Supplementary Table S1**)  Click here for additional data file
Genes (53): AARS1, AARS2, ACY1, AGXT, AGXT2, ALDH5A1, ASPH, BHMT, BHMT2, CKB, CKM, CKMT1A, CKMT1B, CKMT2, COMT, DLD, DLST, DMGDH, GAMT, GGT1, GGT5, GGT7, GGTLC2, GLUD1, GLUD2, GOT1, GOT2, GPT, GPT2, HIF1AN, IDH1, IDH3A, IDH3B, IDH3G, KLK1, KLK2, L2HGDH, LOC102724197, NAGS, OGDH, OGDHL, OXCT1, OXCT2, PDPR, PHYH, SARDH, SDHA, SDHB, SDHC, SDHD, SUCLA2, SUCLG1, SUCLG2

Column: Data_Sheet_1.docx-2-Gene
Caption: were firstly identified based on the available biochemical databases and human metabolome database (HMDB) (**Supplementary Table S1**)  Click here for additional data file
Genes (145): ABO, ACE, ADA, ADH7, AICDA, AIRE, AKT1, ALB, ALDH2, ANXA1, AREG, BCL2, BGLAP, BIRC3, CALCA, CASR, CAT, CCL2, CCL20, CCL5, CD40LG, CDH1, CDKN1B, CDKN2A, CDX1, CDX2, CEACAM5, CHGA, CTNNA1, CTSW, CXCL1, CXCL5, CXCL8, CYP11A1, CYP17A1, CYP1A2, CYP21A2, DDB2, DDC, EGF, EGFR, ERCC2, ERCC4, ERCC6, ERCC8, F13A1, FAS, FASLG, FOXJ1, FOXP3, FUT2, FUT3, GAB1, GAD1, GAD2, GAST, GH1, GHR, GHRL, GSTP1, HBEGF, HLA-A, HLA-B, HLA-C, HLA-DQA1, HLA-DQB1, HLA-DRB1, HSPB1, HSPD1, ICAM1, IFNG, IL10, IL11, IL15, IL17A, IL18, IL1A, IL1B, IL1RN, IL2, IL21, IL23A, IL2RA, IL2RB, IL4, IL4R, IL5, IL6, ITGAL, KRAS, KRT19, KRT7, LTA, MAP3K6, MIF, MMP2, MMP9, MTHFR, MUC1, MUC2, MUC3A, MUC4, MUC5AC, MUC5B, MUC6, NDUFS5, NFKB1, NKX2-1, NLRP5, NOD1, NOD2, NOS2, ODC1, OGG1, PCNA, PDHX, PDX1, PGA3, PGA4, PGA5, PGC, PPARG, PRTN3, PTGS2, PTPN11, RUNX3, S100A8, SAPCD2, SHH, SOD1, SPP1, STAT3, TFF2, TFF3, TGFA, TGFB1, TIMP1, TLR4, TNF, TNFSF13B, TP53, TPH1, VEGFA, XDH, XPC
